Gene lists read by software from the paper's tables and supplementary files (Rummagene). Names were converted to human gene symbols, whatever the organism studied; row order is not kept.

Genes (2132): AARS2, ABCA1, ABCA12, ABCA2, ABCA4, ABCA8, ABCB1, ABCB11, ABCC2, ABCD3, ABCE1, ABCG2, ABHD14A, ABHD14B, ABHD5, ABLIM2, ABR, ABTB3, ACACA, ACACB, ACAP1, ACAP3, ACKR3, ACO1, ACOD1, ACP3, ACP6, ACSL1, ACSM6, ACSS3, ACTMAP, ACTN3, ADAM15, ADAM29, ADAM32, ADAMDEC1, ADAMTS10, ADAMTS12, ADAMTS13, ADAMTS16, ADAMTS17, ADAMTS18, ADAMTS20, ADAMTS6, ADAMTS9, ADAMTSL2, ADAMTSL4, ADCY2, ADCY5, ADCY7, ADCY9, ADCYAP1R1, ADGB, ADGRF5, ADGRG1, ADGRL1, ADGRL2, ADGRV1, ADH5, ADK, ADSS2, AEBP1, AFAP1, AFF2, AFF4, AFMID, AGAP1, AGBL2, AGO1, AGO3, AHCTF1, AHCYL1, AHNAK2, AHRR, AIRE, AKAP11, AKAP3, AKAP7, AKNA, AKT1S1, ALDH16A1, ALDH3B2, ALG1, ALG12, ALG3, ALK, ALKBH7, ALOX12B, ALX4, AMER1, AMMECR1L, AMPH, AMY2A, AMY2B, AMZ2, ANGEL2, ANGPT1, ANK3, ANKFN1, ANKH, ANKHD1, ANKHD1-EIF4EBP3, ANKIB1, ANKRD12, ANKRD17, ANKRD26, ANKRD34A, ANKRD36C, ANKRD52, ANKRD55, ANKRD62, ANKS1B, ANP32B, ANXA7, AOAH, AOPEP, AP1G1, APC, API5, APLP2, APOB, APOBEC3F, APPL2, AQR, ARAF, ARAP3, ARCN1, ARFGEF1, ARHGAP15, ARHGAP21, ARHGAP25, ARHGAP26, ARHGAP27, ARHGAP31, ARHGEF10, ARHGEF19, ARHGEF26, ARHGEF28, ARHGEF37, ARHGEF40, ARID1A, ARID4B, ARMC12, ARMH4, ARRDC3, ARSB, ARSF, ASB5, ASH1L, ASNSD1, ASPG, ASPH, ASPM, ASTN2, ASZ1, ATAD2, ATAD2B, ATAD3C, ATAD5, ATG14, ATIC, ATOSA, ATOSB, ATP10A, ATP11B, ATP13A2, ATP13A3, ATP13A4, ATP2A3, ATP2C1, ATP2C2, ATP4A, ATP6V0A1, ATP6V0A2, ATP6V0D2, ATP6V1C1, ATP6V1C2, ATP6V1D, ATP8A1, ATP8B1, ATP9A, ATR, ATRX, ATXN2, ATXN7, AVIL, AXDND1, AZIN2, B3GALNT1, B3GAT3, B4GALNT3, B4GALT2, B4GALT6, BABAM2, BACC1, BAG5, BANK1, BAZ1A, BAZ2B, BCAR1, BCAS1, BCAT1, BCO2, BCORL1, BCR, BDP1, BEND3, BICC1, BIN2, BIRC6, BIVM, BIVM-ERCC5, BLM, BLOC1S2, BLOC1S6, BLTP1, BLVRB, BLZF1, BMP2K, BMPER, BOLA1, BOP1, BPIFA1, BPIFA3, BPTF, BRAT1, BRCA2, BRD1, BRD4, BRINP1, BRINP2, BROX, BRPF1, BRPF3, BSN, BTAF1, BTK, BTNL9, BUB3, BUD13, C10orf88, C15orf40, C16orf89, C16orf90, C19orf47, C19orf73, C1RL, C1orf94, C2CD2, C2CD3, C6orf62, C7, C8A, C8orf44-SGK3, C9orf152, CAB39L, CABIN1, CABYR, CACNA1A, CACNA1C, CACNA1E, CACNA1S, CACNA2D1, CACTIN, CADPS2, CALB2, CALM3, CALR3, CAMSAP2, CAMTA2, CANT1, CAPN13, CAPN15, CAPRIN1, CAPS2, CAPZA1, CARD10, CARD9, CARM1, CARMIL1, CASP10, CASP8, CAT, CATIP, CATSPERT, CBARP, CBLN4, CBX2, CCAR1, CCDC138, CCDC169, CCDC169-SOHLH2, CCDC174, CCDC18, CCDC181, CCDC190, CCDC32, CCDC38, CCDC40, CCDC57, CCDC88B, CCDC88C, CCL11, CCL19, CCL3L1, CCL3L3, CCN1, CCNC, CCNY, CCR6, CCT2, CCT4, CCT8, CD109, CD37, CD86, CD99L2, CDC23, CDC40, CDC42BPA, CDC6, CDC7, CDC73, CDH13, CDH23, CDH24, CDH5, CDHR1, CDHR4, CDK11A, CDK2AP1, CDK4, CDK5, CDKAL1, CDKL3, CDKL5, CDT1, CEACAM16, CEACAM19, CEBPG, CELSR1, CENPF, CEP112, CEP120, CEP170, CEP192, CEP290, CEP295, CEP350, CEP43, CEP57, CEP63, CEP70, CEP78, CEP83, CEP85L, CEP89, CEP95, CEP97, CES4A, CFAP20DC, CFAP251, CFAP44, CFAP54, CFAP61, CFAP70, CFAP74, CFAP91, CFHR1, CGN, CHD1, CHD5, CHEK2, CHN1, CHODL, CHST2, CHST6, CHSY3, CIB2, CIDEA, CILP2, CIMIP2A, CIT, CLASP1, CLASP2, CLCA1, CLCA2, CLCN1, CLCN4, CLCN6, CLDN20, CLEC12A, CLEC16A, CLEC4G, CLIC3, CLIP1, CLIP2, CLNK, CLRN1, CLUH, CLUL1, CMSS1, CMTM2, CNDP2, CNGA1, CNGA2, CNGB1, CNKSR2, CNN1, CNOT6, CNOT7, CNTD1, CNTN1, CNTNAP1, CNTNAP4, CNTRL, COA1, COL11A2, COL13A1, COL14A1, COL16A1, COL1A1, COL24A1, COL3A1, COL4A2, COL4A3, COL4A6, COL5A3, COL6A3, COL6A6, COL7A1, COL9A2, COMMD7, COPG1, COPS4, COQ5, CORO7, CORO7-PAM16, CPAP, CPB2, CPD, CPEB4, CPLANE1, CPOX, CPS1, CPT1C, CR1, CR2, CREB3, CREBBP, CREBRF, CREM, CRIM1, CRLF3, CRMP1, CRNKL1, CROT, CRTC2, CSE1L, CSMD3, CSPG4, CSPP1, CST6, CSTF2T, CTCFL, CTH, CTIF, CTNNA2, CTNND2, CTR9, CTTNBP2, CUL7, CXCL9, CXXC5, CXorf58, CYB5R4, CYFIP1, CYLD, CYP26A1, CYP2D6, CYP3A5, CYP3A7, CYP3A7-CYP3A51P, CYSRT1, D2HGDH, DAG1, DBF4, DBF4B, DCAF8, DCP1A, DCT, DCX, DDAH1, DDOST, DDX10, DDX5, DDX54, DDX60, DEDD, DENND10, DENND1A, DENND2C, DEPDC1, DERL1, DGAT2, DGKH, DHODH, DHRS7, DHRS7B, DHRS7C, DHTKD1, DHX57, DHX58, DHX8, DIP2B, DIP2C, DISP2, DISP3, DLAT, DLGAP1, DLGAP5, DMAC2L, DMC1, DMD, DMTN, DMXL1, DMXL2, DNAAF1, DNAH10, DNAH11, DNAH14, DNAH17, DNAH2, DNAH3, DNAH7, DNAH8, DNAH9, DNAI1, DNAJC13, DNAJC14, DNAJC18, DNAJC24, DNASE1L1, DNASE2B, DNM2, DNMBP, DOCK1, DOCK5, DOCK6, DOCK7, DOCK8, DOK3, DOP1B, DPP10, DPP3, DPYD, DPYSL2, DQX1, DRC3, DRC9, DSC1, DSC2, DSCAM, DSCAML1, DSG1, DSG2, DSP, DST, DTL, DUOX2, DUSP19, DUSP28, DVL1, DYNC1H1, DYNC1I1, DYNC1LI2, DYRK1A, DYRK4, DZIP3, E2F4, EBF1, ECE1, ECPAS, ECT2L, EDC3, EDNRA, EEF1AKMT1, EFNA5, EFS, EFTUD2, EGFR, EGR1, EGR3, EHD1, EHMT2, EIF2AK2, EIF2AK3, EIF3A, EIF3M, EIF4A3, EIF4EBP2, EIF4G1, EIF6, ELAC2, ELN, ELOVL1, ELP1, ELP2, ELP5, EMC7, EMC9, EME1, EME2, EMILIN2, EML3, EML5, EMSY, ENAH, ENPEP, EP300, EP400, EPAS1, EPB41L4B, EPCAM, EPDR1, EPHA10, EPHB1, EPHB6, EPOP, ERBB2, ERC2, ERCC6, ERGIC2, ERI1, ERICH3, ERN1, ERO1B, ERP44, ESPL1, ESX1, ETNK2, EVC2, EVI5, EXD3, EXOSC10, EXOSC2, EYS, EZH2, F11, F9, FABP7, FAH, FAM124B, FAM13B, FAM161A, FAM161B, FAM170B, FAM186A, FAM221B, FAM50B, FANCG, FANCI, FAP, FARP1, FASN, FAT1, FAT3, FBN2, FBN3, FBXO34, FBXO6, FBXW10, FBXW9, FCGR2A, FCGRT, FCHO2, FCHSD2, FCRL3, FER, FERMT2, FGD1, FGD3, FGF8, FGFR3, FHIP2B, FIG4, FIGN, FIGNL1, FIRRM, FKTN, FLG2, FLNC, FLOT2, FLRT1, FMN1, FMN2, FMR1, FN1, FNDC3A, FNDC3B, FNIP1, FOLH1, FOSL2, FOXJ2, FOXK1, FOXK2, FOXL2, FOXN1, FOXP2, FPGT-TNNI3K, FRA10AC1, FRAS1, FREM1, FREM2, FREM3, FRMD3, FRMD4A, FRMPD1, FRMPD2, FRY, FRYL, FSD1L, FSIP1, FSTL4, FTSJ3, FUBP3, FUT8, FXR2, FYB1, GABPA, GALM, GALNT10, GALNT11, GALNT15, GALNT17, GALNT8, GALNTL5, GAPVD1, GAREM2, GARIN1A, GARIN5B, GARNL3, GATA1, GBF1, GBX1, GCA, GCN1, GDAP1, GDF10, GDI1, GEMIN4, GEN1, GET4, GFRA2, GFRAL, GGCX, GGNBP2, GGT7, GHDC, GINS1, GIPC3, GJA1, GKAP1, GLI3, GLYCTK, GMFB, GNAO1, GNB1, GNL3L, GNLY, GOLGA3, GOLGA5, GOLGA6B, GOLGA8A, GOLGA8H, GOLGB1, GORASP2, GOT1L1, GPAA1, GPC3, GPC5, GPI, GPR162, GPR39, GPR61, GPRIN3, GPS1, GRB14, GREB1, GRHL1, GRIA4, GRID2, GRIK1, GRIN1, GRIN2C, GRIN2D, GRK2, GRM4, GRM8, GSPT1, GSTCD, GTF2I, GTPBP10, GUCA2B, GUF1, GYPB, H2BC11, HACL1, HAPLN3, HAUS3, HAVCR1, HCRTR1, HDAC8, HEATR1, HEATR6, HELZ2, HEPACAM2, HEPHL1, HERC1, HERC2, HERC6, HGD, HGH1, HHLA1, HIF1A, HIPK4, HIVEP2, HK2, HLA-A, HLCS, HLTF, HMCN1, HMGCR, HMGXB4, HNRNPA1L2, HNRNPH1, HOMER1, HOOK1, HOOK2, HOXA10, HOXA5, HOXB5, HOXD1, HPGD, HPS6, HPSE, HS3ST4, HSD17B1, HSD17B12, HSD17B8, HSF4, HSPA4, HSPA5, HSPH1, HYKK, IAPP, IARS2, ICAM3, IDH3A, IFI6, IFNGR1, IFT57, IFT70A, IFT74, IGF2BP1, IGF2R, IGFBP1, IGFBP6, IGFN1, IKBKE, IKZF5, IL10RA, IL13RA2, IL17B, IL18, IL1R1, IL2RA, IL37, IL4R, IL5RA, IL6R, ILF3, INAVA, INHBA, INPP4B, INPP5B, INPP5E, INSC, INSRR, INTS10, INTS14, INTS7, IPO11, IQGAP3, IQSEC1, IRAG2, IRAK2, IRF7, IST1, ISY1, ISY1-RAB43, ISYNA1, ITFG2, ITGA8, ITGAE, ITGAV, ITGB3, ITGB4, ITIH1, ITPKB, ITSN1, IVL, IZUMO1, IZUMO4, JAK1, JAKMIP1, JAM2, JAM3, JARID2, JCAD, JCHAIN, JMJD1C, JMJD7, JMJD7-PLA2G4B, JMY, KALRN, KANSL1L, KAT6B, KBTBD4, KBTBD7, KCMF1, KCNAB1, KCNAB2, KCND3, KCNG1, KCNH3, KCNH7, KCNK3, KCNT2, KCNU1, KCTD19, KDM2A, KDM4C, KDM5B, KDM6B, KDM7A, KDR, KIAA0319, KIAA0408, KIAA0586, KIAA1217, KIAA1549, KIDINS220, KIF11, KIF13B, KIF15, KIF18B, KIF1A, KIF1C, KIF20B, KIF21A, KIF21B, KIF3A, KIF4A, KIF5B, KIN, KIR2DS1, KIR2DS2, KIR2DS3, KIR2DS5, KIT, KITLG, KLB, KLF15, KLHDC7A, KLHL1, KLHL12, KLHL17, KLHL29, KLHL32, KLHL4, KLHL5, KLHL7, KLK1, KLK12, KLK3, KLK4, KMT2D, KMT2E, KMT5A, KMT5B, KNL1, KNSTRN, KNTC1, KPNA5, KPNA6, KREMEN1, KRT17, KRT76, KRTAP10-12, KRTAP10-6, KRTAP3-1, KRTAP4-12, KRTAP4-2, KSR1, L2HGDH, L3MBTL4, LALBA, LAMA1, LAMA2, LAMA3, LAMB2, LAMP2, LANCL1, LAP3, LARS1, LCE2C, LCN12, LCNL1, LCP2, LDHAL6B, LDLR, LDLRAD2, LDLRAD4, LGALS8, LHCGR, LIG4, LIN28B, LIN54, LIN7A, LINGO4, LIPF, LMAN2, LMNB1, LMTK2, LONP1, LPAR2, LRBA, LRGUK, LRP12, LRP2, LRP3, LRP5, LRP6, LRP8, LRPPRC, LRRC19, LRRC25, LRRC36, LRRC39, LRRC49, LRRC56, LRRC8D, LRRFIP1, LRRFIP2, LRRIQ1, LRRK1, LRRK2, LSG1, LSM3, LTBP2, LTF, LUC7L3, LYN, LYSMD3, LYST, LZTR1, MACF1, MAD1L1, MAGEA1, MAGEA4, MAGEL2, MAGI1, MALRD1, MAML3, MAN1A1, MAN2A1, MANSC4, MAP2K5, MAP3K19, MAP3K7CL, MAP4K4, MAPT, MARK1, MARK2, MARK3, MAST2, MAST3, MAST4, MATN4, MAZ, MBD5, MBIP, MBNL1, MCCC2, MCF2L, MCM4, MCPH1, MCTP1, MDGA1, MDM4, MECOM, MED13, MED23, MEF2A, MELTF, MESP2, METTL1, METTL21A, METTL25, METTL6, MFSD1, MIA2, MIB1, MIB2, MICALL2, MIER2, MIPOL1, MITF, MKI67, MKLN1, MKNK1, MLF1, MLLT10, MLLT11, MLXIPL, MMP24, MMP28, MORC1, MORC4, MPDZ, MPP4, MRGBP, MRGPRF, MROH5, MRPS14, MRPS15, MRPS5, MS4A2, MSH3, MSH5, MSI1, MSR1, MSRA, MT-ND3, MT1A, MTA1, MTBP, MTCL2, MTDH, MTHFD1L, MTO1, MTOR, MTPAP, MTREX, MTX2, MUC16, MUC17, MUC19, MUC21, MUC3A, MUC4, MUSK, MYBL1, MYBL2, MYBPC1, MYH14, MYH7B, MYH8, MYO10, MYO15A, MYO16, MYO1C, MYO1F, MYO5A, MYO5C, MYO9A, MYT1, MYT1L, N4BP2, NAALADL1, NACC2, NALCN, NALF1, NAV1, NAV3, NBEA, NBEAL1, NBPF15, NCAPD3, NCAPG, NCKAP1, NCOA2, NCOA3, NCOA4, NCOR2, NCR2, NEB, NEFL, NEK10, NELFCD, NEMF, NEMP1, NEUROD2, NF1, NFATC1, NFRKB, NGLY1, NHEJ1, NHSL1, NIN, NIPSNAP2, NKX6-2, NLGN1, NLGN3, NLGN4X, NLRP12, NLRP3, NME8, NMNAT2, NMT2, NNT, NOM1, NOP14, NPAP1, NPBWR1, NPHS1, NPL, NPRL2, NPTXR, NPVF, NR0B1, NR1D1, NR3C1, NRAP, NREP, NRF1, NRG4, NRP2, NRXN2, NSMCE2, NT5C3A, NT5E, NTMT2, NTN3, NUAK1, NUCB2, NUDCD3, NUDT12, NUGGC, NUMB, NUP214, NUP54, NWD1, OAS3, ODAD4, ODF2, ODR4, OIT3, OLA1, OPTN, OR10AG1, OR10K1, OR2D3, OR2L13, OR2L8, OR2M2, OR2T3, OR4A5, OR4C3, OR4F15, OR52I2, OR5B17, OR5B2, OR6C68, OR6F1, OR8K5, OR9K2, OSBPL1A, OSBPL3, OSBPL8, OSGIN1, OSTCP2, OTOF, OTOG, OTOP2, OVCH1, OXCT1, P2RX1, P2RX4, P2RY1, P2RY12, P2RY2, PABPC4, PADI3, PAH, PALB2, PALM, PAMR1, PANK2, PANX2, PANX3, PAPPA, PARD6G, PARG, PARL, PARN, PARP6, PARP8, PASK, PATL1, PAX3, PAX6, PAXBP1, PBLD, PBXIP1, PCBD2, PCCA, PCCB, PCDH20, PCDHA9, PCDHB11, PCDHB16, PCDHB2, PCDHB6, PCDHGA9, PCDHGB4, PCDHGB5, PCLO, PCM1, PCMTD1, PCNX1, PCNX2, PCNX4, PCSK1, PCSK6, PDE11A, PDE3A, PDE4D, PDE7B, PDE8A, PDIA4, PDLIM2, PDLIM5, PDRG1, PDS5B, PDX1, PDXDC1, PDZD8, PEDS1-UBE2V1, PER2, PEX6, PFKM, PGD, PGM5, PGR, PHF10, PHF11, PHF12, PHF13, PHF14, PHF2, PHF20, PHF6, PHKB, PHLDB1, PHLPP1, PHTF1, PHYKPL, PI4K2A, PIAS1, PIGA, PIGN, PIGT, PIH1D1, PIK3R1, PIKFYVE, PIP5K1C, PITPNM2, PIWIL1, PIWIL2, PIWIL4, PKDREJ, PKHD1L1, PKN3, PKP2, PLA2G15, PLA2R1, PLAA, PLAGL2, PLCB2, PLCB4, PLCD3, PLCE1, PLCH2, PLEC, PLEKHA6, PLEKHG4B, PLEKHM1, PLEKHO1, PLK3, PLOD1, PLPP2, PLRG1, PLS1, PLXDC2, PLXNA1, PLXNA4, PLXNB1, PLXND1, PMEL, PMS1, POFUT2, POGZ, POLD1, POLE, POLG, POLH, POLQ, POLR3B, POLR3D, POLR3H, POLRMT, POT1, POTEF, POU1F1, POU3F3, PPEF2, PPIL4, PPM1K, PPP1R10, PPP1R12A, PPP1R13B, PPP1R15A, PPP1R42, PPP2CB, PPP2R2B, PPP2R3C, PPP2R5A, PPP2R5E, PPP4R3B, PPP4R4, PPP6R2, PPP6R3, PPRC1, PRAMEF10, PRB2, PRCC, PRDM16, PRDM4, PRDM5, PRKACA, PRKAG3, PRKAR2A, PRKDC, PRKG1, PRMT3, PROS1, PROX1, PRP4K, PRPF38A, PRPF39, PRPF40A, PRPH2, PRR30, PRR35, PRRC2C, PRRG4, PRRX2, PRSS48, PRUNE2, PRX, PSD, PSG11, PSG7, PSIP1, PSMD4, PSME3, PTBP2, PTBP3, PTER, PTGR1, PTGS2, PTH1R, PTK2, PTK6, PTPA, PTPMT1, PTPN12, PTPN2, PTPN21, PTPN22, PTPN23, PTPN7, PTPRB, PTPRD, PTPRE, PTPRG, PTPRM, PTPRN, PTPRN2, PTPRZ1, PTRHD1, PUS7, PXDNL, PXN, PYCR2, PYGO1, QPRT, QSOX2, RAB19, RAB28, RAB34, RAB37, RAB3GAP2, RABGAP1, RABL2B, RAD17, RAD21, RAD23B, RAD50, RADIL, RAI1, RAI14, RALGAPA2, RANBP17, RANBP6, RAP1B, RAPGEF4, RASA3, RASAL2, RASGEF1B, RASGRF2, RASSF4, RBAK, RBAK-RBAKDN, RBBP5, RBBP8NL, RBL2, RBM11, RBM20, RBM25, RBM27, RBM33, RBMX, RBPMS, RC3H1, RCAN1, RCC1, RCOR1, REEP4, RELCH, RELN, REN, REPIN1, RERE, RESF1, RETSAT, RFC2, RFC4, RGN, RGP1, RGS1, RGS10, RGS13, RGS4, RGS7, RGSL1, RHOA, RHOG, RHOT1, RHOT2, RHPN1, RICTOR, RIGI, RIMS1, RIMS2, RIN3, RITA1, RLIG1, RMC1, RMND5B, RNASEK, RNF103, RNF103-CHMP3, RNF123, RNF145, RNF167, RNF17, RNF170, RNF213, RNF220, RNF38, RNPEP, ROBO1, ROBO3, ROCK1, ROCK2, RORB, ROS1, RP1, RP1L1, RPE65, RPGRIP1, RPL13A, RPL19, RPL21, RPL23, RPL26, RPL4, RPP30, RPRD1A, RPRD2, RPS11, RPS14, RPS24, RPS6KC1, RRAD, RRAS, RRN3, RS1, RSRC2, RTKN, RTN4RL2, RTTN, RUNDC3B, RUSC2, RXFP2, RXFP4, RXRA, RYR1, RYR2, SAAL1, SAMD4A, SAMD8, SAMD9, SAMTOR, SAP30, SARDH, SART1, SATB2, SCAMP1, SCAMP3, SCAND3, SCAPER, SCFD1, SCLT1, SCML2, SCN1A, SCN3A, SCN8A, SCN9A, SCP2, SCRN3, SCYL1, SDC4, SDCCAG8, SDR16C5, SDSL, SEC13, SEC23IP, SEMA3A, SEMA3C, SEMA3D, SEMA6B, SENP2, SENP8, SEPSECS, SERBP1, SERPINB1, SERPINB5, SERPINE1, SERPINE2, SERPINH1, SETD1A, SETD2, SETD4, SETD5, SEZ6L, SEZ6L2, SF3B2, SFMBT1, SFRP4, SFSWAP, SGK3, SH2B3, SH2D3A, SH2D4A, SH3GL2, SH3RF1, SH3TC1, SH3TC2, SHANK3, SHC2, SHCBP1L, SHOC1, SHROOM1, SHROOM2, SHROOM4, SHTN1, SIDT2, SIN3B, SIT1, SLC12A4, SLC12A8, SLC17A3, SLC18A3, SLC1A2, SLC22A11, SLC23A3, SLC24A1, SLC25A13, SLC25A21, SLC25A22, SLC26A6, SLC26A8, SLC28A1, SLC2A6, SLC33A2, SLC35B1, SLC38A10, SLC38A12, SLC38A2, SLC39A5, SLC3A2, SLC44A2, SLC44A3, SLC4A1AP, SLC4A4, SLC4A7, SLC4A8, SLC4A9, SLC52A1, SLC52A2, SLC52A3, SLC5A9, SLC60A1, SLC60A2, SLC6A12, SLC6A9, SLC7A2, SLCO6A1, SLF2, SLIT3, SLK, SLMAP, SMARCA4, SMARCA5, SMARCC1, SMC5, SNCA, SNIP1, SNTG2, SNX25, SNX29, SOAT2, SORCS1, SORCS3, SOS1, SOS2, SOX13, SOX21, SOX5, SOX6, SP140L, SPAG16, SPAG8, SPATA16, SPATA20, SPATA25, SPATA7, SPECC1, SPEF2, SPG11, SPICE1, SPIDR, SPINK5, SPINT3, SPNS3, SPOCK2, SPRY1, SPSB3, SPTA1, SPTAN1, SPTB, SPTBN5, SPTLC1, SRCAP, SREBF1, SREK1, SRP54, SRPX, SRSF8, SSC5D, SSTR4, SSU72, ST6GALNAC5, ST8SIA1, ST8SIA2, STAB1, STAG1, STAMBPL1, STARD3, STAT2, STAT5A, STC2, STK24, STON1, STON1-GTF2A1L, STRADB, STRIP1, STT3A, STT3B, STX4, SUCO, SUDS3, SULT1A2, SUMF1, SUSD2, SUZ12, SYCN, SYCP2, SYNC, SYNE1, SYNE2, SYNE3, SYNPO, SYNPO2, SYNPO2L, SYNPR, SYNRG, SYS1, SYT6, SYTL2, TAB2, TACC2, TADA2A, TAF15, TAF3, TAGLN, TANC1, TAP2, TARBP1, TAS2R20, TAS2R45, TASOR2, TBATA, TBC1D10B, TBC1D2, TBC1D22A, TBC1D23, TBC1D25, TBC1D26, TBC1D5, TBC1D9B, TBCK, TBK1, TBX5, TCAIM, TCF25, TCF4, TCHH, TCHHL1, TCP11L1, TDRD5, TDRD9, TEAD1, TELO2, TENM3, TENM4, TEP1, TESK2, TEX14, TFB1M, TGFBR1, TGFBR3, TGM1, TGM6, THADA, THEM5, THRAP3, THSD1, THSD7A, TIE1, TIMM17A, TIMM23, TIMP2, TINAGL1, TIPARP, TIPE3, TJP3, TKT, TLCD1, TLE4, TLL1, TLL2, TLN2, TM6SF2, TM9SF2, TMC7, TMEM117, TMEM132E, TMEM138, TMEM150A, TMEM156, TMEM161B, TMEM204, TMEM26, TMEM39B, TMEM53, TMEM63A, TMEM64, TMPPE, TMPRSS11F, TMPRSS7, TMTC2, TMX3, TNC, TNFAIP3, TNFAIP6, TNFRSF13B, TNFRSF19, TNFSF18, TNFSF9, TNKS2, TNNI3K, TOGARAM1, TOP1, TOP2A, TOP2B, TOPBP1, TOR1AIP1, TOR1B, TPH1, TPP2, TPR, TPRG1, TRAPPC11, TRAPPC4, TRAPPC8, TRIM2, TRIM21, TRIM24, TRIM36, TRIM37, TRIM46, TRIM51, TRIM66, TRIM72, TRIM9, TRIO, TRMO, TRPM7, TRRAP, TSHR, TSHZ2, TSPEAR, TSR3, TTC1, TTC19, TTC27, TTC3, TTC39C, TTF1, TTK, TTLL8, TTN, TUBB3, TUBE1, TUBGCP5, TUT4, TVP23C, TVP23C-CDRT4, TXNDC11, TXNDC15, TXNRD1, TYW1B, TYW5, UACA, UBA7, UBAP2, UBE2E1, UBE2G1, UBE2O, UBE2Q2, UBE2V1, UBR3, UBR5, UBXN8, UFL1, UFSP2, UGT2B17, UHRF2, UIMC1, ULK1, UMOD, UMPS, UNC13C, UNC79, UNC80, UNK, UPF3A, URB1, URB2, UROD, USF3, USH2A, USHBP1, USP14, USP19, USP2, USP22, USP24, USP28, USP37, USP38, USP40, USP47, USP7, UTP20, UVSSA, UXS1, VAMP8, VAV2, VCL, VKORC1L1, VMO1, VMP1, VN1R2, VNN1, VOPP1, VPS13A, VPS13C, VPS13D, VPS18, VPS37D, VPS41, VPS4B, VTA1, VWA3A, VWF, WDFY3, WDR11, WDR18, WDR36, WDR38, WDR49, WDR7, WDR70, WDR72, WDR75, WDR77, WDR86, WIPI1, WIPI2, WNK2, WRNIP1, WTAP, WWC3, XPO1, XPO4, XPO6, XPOT, XRN1, XYLT2, YEATS2, YIF1A, YTHDC1, YTHDF1, ZBTB43, ZC3H18, ZCWPW1, ZDBF2, ZDHHC13, ZFC3H1, ZFP14, ZFYVE1, ZFYVE16, ZFYVE9, ZG16, ZGRF1, ZIM3, ZMAT1, ZMIZ1, ZMYM4, ZMYND11, ZMYND8, ZNF100, ZNF107, ZNF169, ZNF184, ZNF205, ZNF208, ZNF219, ZNF251, ZNF264, ZNF267, ZNF274, ZNF280D, ZNF282, ZNF283, ZNF30, ZNF358, ZNF362, ZNF385C, ZNF398, ZNF420, ZNF425, ZNF468, ZNF496, ZNF516, ZNF518A, ZNF534, ZNF606, ZNF608, ZNF626, ZNF629, ZNF646, ZNF682, ZNF684, ZNF69, ZNF728, ZNF839, ZNF841, ZP2, ZP4, ZRANB3, ZRSR2, ZSCAN32, ZSCAN5A, ZSWIM8, ZYG11B
Column: 41467_2022_29655_MOESM5_ESM.xlsx-G-Rpool-Unnamed_45
Caption: of AKT1 results in a more dramatic reversion of resistance in M-R cells (Fig. **3**)  Supplementary Dataset 3

Paper: PMC9019088 (part 7 of 14)
